Paper: PMC11185762 (part 2 of 3)
Source: Rummagene, which extracts columns of genes from supplementary tables. Genes are given as human symbols even where the study used another organism, and not in the table's order.

Column: media-4.xlsx-WTC_WTmaptKD_KinaseScore-Kinase
Genes (299): ABL1, ABL2, ACVR1, ACVR2B, AKT1, AKT2, AKT3, ALK, ARAF, ATM, ATR, AURKA, AURKB, AVP, BCKDK, BCR, BMPR1A, BMPR1B, BMPR2, BRAF, BRD4, BTK, BUB1, CAMK1, CAMK2A, CAMK2B, CAMK2D, CAMK2G, CAMK4, CAMKK1, CAMKK2, CCL2, CCND1, CDC42BPA, CDC7, CDK1, CDK10, CDK11B, CDK12, CDK13, CDK14, CDK15, CDK16, CDK17, CDK18, CDK19, CDK2, CDK20, CDK3, CDK4, CDK5, CDK5R1, CDK6, CDK7, CDK8, CDK9, CDKL5, CDKN1A, CHEK1, CHEK2, CHUK, CLK1, CLK2, CLK3, CSNK1A1, CSNK1A1L, CSNK1D, CSNK1E, CSNK1G1, CSNK1G2, CSNK1G3, CSNK2A1, CSNK2A2, CSNK2B, DAPK1, DAPK2, DAPK3, DCLK1, DMPK, DYRK1A, DYRK1B, DYRK2, DYRK3, DYRK4, EEF2K, EIF2AK2, EPHA2, EPHB2, ERBB2, ERBB3, ERBB4, ERN1, FGFR3, FYN, GRK2, GRK5, GSK3A, GSK3B, HIPK1, HIPK2, IKBKB, IKBKE, ILK, INSR, IRAK1, IRAK3, JAK2, KSR1, KSR2, LATS1, LCK, LIMK1, LIMK2, LMTK2, LMTK3, LRRK2, LYN, MAK, MAP2K1, MAP2K2, MAP2K3, MAP2K4, MAP2K6, MAP2K7, MAP3K1, MAP3K11, MAP3K14, MAP3K2, MAP3K3, MAP3K4, MAP3K5, MAP3K6, MAP3K7, MAP3K8, MAP4K2, MAP4K4, MAP4K5, MAPK1, MAPK10, MAPK11, MAPK12, MAPK13, MAPK14, MAPK15, MAPK3, MAPK4, MAPK6, MAPK7, MAPK8, MAPK9, MAPKAPK2, MAPKAPK3, MAPKAPK5, MARK1, MARK2, MARK3, MARK4, MAST1, MAST2, MASTL, MELK, MET, MKNK1, MKNK2, MTOR, NEK2, NEK3, NEK4, NEK6, NEK9, NLK, NME1, NRK, NUAK1, NUAK2, PAK1, PAK2, PAK3, PAK4, PAK6, PBK, PDGFRA, PDK1, PDK2, PDK3, PDK4, PDPK1, PGK1, PHKG2, PIK3C3, PIK3CA, PIK3CB, PIM1, PIM2, PIM3, PINK1, PKM, PKN1, PKN3, PLK1, PLK2, PLK3, PLK4, PNCK, PPM1D, PRKAA1, PRKAA2, PRKAB1, PRKAB2, PRKACA, PRKACB, PRKACG, PRKAG1, PRKAG2, PRKAG3, PRKCA, PRKCB, PRKCD, PRKCE, PRKCG, PRKCH, PRKCI, PRKCQ, PRKCZ, PRKD1, PRKD2, PRKD3, PRKDC, PRKG1, PRKG2, PRKX, PTK2, PTK2B, PTK6, RAF1, RET, RIPK1, RIPK2, RIPK3, ROCK1, ROCK2, ROS1, RPS6KA1, RPS6KA2, RPS6KA3, RPS6KA4, RPS6KA5, RPS6KA6, RPS6KB1, RPS6KB2, RSKR, SCYL1, SGK1, SGK2, SGK3, SIK1, SIK2, SLK, SMG1, SRC, SRPK1, SRPK2, STK11, STK16, STK17A, STK17B, STK24, STK25, STK3, STK38, STK38L, STK39, STK4, SYK, TAOK2, TBK1, TESK1, TESK2, TGFBR1, TGFBR2, TLK2, TNIK, TNK2, TRIM28, TRPM7, TTBK1, TTBK2, TTK, UHMK1, ULK1, ULK2, ULK3, VRK1, VRK2, VRK3, WEE1, WNK1, WNK2, WNK4

Column: media-4.xlsx-WTC_Het_KinaseScore-Kinase
Genes (304): ABL1, ABL2, ACVR1, ACVR2B, AKT1, AKT2, AKT3, ALK, ARAF, ATM, ATR, AURKA, AURKB, AVP, BCKDK, BCR, BMPR1A, BMPR1B, BMPR2, BRAF, BRD4, BRSK1, BRSK2, BTK, BUB1, CAMK1, CAMK2A, CAMK2B, CAMK2D, CAMK2G, CAMK4, CAMKK1, CAMKK2, CCL2, CCND1, CDC42BPA, CDC7, CDK1, CDK10, CDK11B, CDK12, CDK13, CDK14, CDK15, CDK16, CDK17, CDK18, CDK19, CDK2, CDK20, CDK3, CDK4, CDK5, CDK5R1, CDK6, CDK7, CDK8, CDK9, CDKL5, CDKN1A, CHEK1, CHEK2, CHUK, CLK1, CLK2, CLK3, CSNK1A1, CSNK1A1L, CSNK1D, CSNK1E, CSNK1G1, CSNK1G2, CSNK1G3, CSNK2A1, CSNK2A2, CSNK2B, DAPK1, DAPK2, DAPK3, DCLK1, DMPK, DYRK1A, DYRK1B, DYRK2, DYRK3, DYRK4, EEF2K, EIF2AK2, EPHA2, EPHB2, ERBB2, ERBB3, ERBB4, ERN1, FGFR3, FYN, GRK2, GRK5, GSK3A, GSK3B, HIPK1, HIPK2, IKBKB, IKBKE, ILK, INSR, IRAK1, IRAK3, JAK2, KSR1, KSR2, LATS1, LCK, LIMK1, LIMK2, LMTK2, LMTK3, LRRK2, LYN, MAK, MAP2K1, MAP2K2, MAP2K3, MAP2K4, MAP2K6, MAP2K7, MAP3K1, MAP3K11, MAP3K14, MAP3K2, MAP3K3, MAP3K4, MAP3K5, MAP3K6, MAP3K7, MAP3K8, MAP4K2, MAP4K4, MAP4K5, MAPK1, MAPK10, MAPK11, MAPK12, MAPK13, MAPK14, MAPK15, MAPK3, MAPK4, MAPK6, MAPK7, MAPK8, MAPK9, MAPKAPK2, MAPKAPK3, MAPKAPK5, MARK1, MARK2, MARK3, MARK4, MAST1, MAST2, MASTL, MELK, MET, MKNK1, MKNK2, MOS, MTOR, NEK2, NEK3, NEK4, NEK6, NEK9, NLK, NME1, NRK, NUAK1, NUAK2, PAK1, PAK2, PAK3, PAK4, PAK6, PBK, PDGFRA, PDK1, PDK2, PDK3, PDK4, PDPK1, PGK1, PHKG1, PHKG2, PIK3C3, PIK3CA, PIK3CB, PIM1, PIM2, PIM3, PINK1, PKM, PKN1, PKN3, PLK1, PLK2, PLK3, PLK4, PNCK, PPM1D, PRKAA1, PRKAA2, PRKAB1, PRKAB2, PRKACA, PRKACB, PRKACG, PRKAG1, PRKAG2, PRKAG3, PRKCA, PRKCB, PRKCD, PRKCE, PRKCG, PRKCH, PRKCI, PRKCQ, PRKCZ, PRKD1, PRKD2, PRKD3, PRKDC, PRKG1, PRKG2, PRKX, PTK2, PTK2B, PTK6, RAF1, RET, RIPK1, RIPK2, RIPK3, ROCK1, ROCK2, ROS1, RPS6KA1, RPS6KA2, RPS6KA3, RPS6KA4, RPS6KA5, RPS6KA6, RPS6KB1, RPS6KB2, RSKR, SCYL1, SGK1, SGK2, SGK3, SIK1, SIK2, SLK, SMG1, SRC, SRPK1, SRPK2, STK10, STK11, STK16, STK17A, STK17B, STK24, STK25, STK3, STK38, STK38L, STK39, STK4, SYK, TAOK2, TBK1, TESK1, TESK2, TGFBR1, TGFBR2, TLK2, TNIK, TNK2, TRIM28, TRPM7, TTBK1, TTBK2, TTK, UHMK1, ULK1, ULK2, ULK3, VRK1, VRK2, VRK3, WEE1, WNK1, WNK2, WNK4

Column: media-4.xlsx-WTC_Het_maptKD_KinaseScore-Kinase
Genes (303): ABL1, ABL2, ACVR1, ACVR2B, AKT1, AKT2, AKT3, ALK, ARAF, ATM, ATR, AURKA, AURKB, AVP, BCKDK, BCR, BMPR1A, BMPR1B, BMPR2, BRAF, BRD4, BRSK1, BRSK2, BTK, BUB1, CAMK1, CAMK2A, CAMK2B, CAMK2D, CAMK2G, CAMK4, CAMKK1, CAMKK2, CCL2, CCND1, CDC42BPA, CDC7, CDK1, CDK10, CDK11B, CDK12, CDK13, CDK14, CDK15, CDK16, CDK17, CDK18, CDK19, CDK2, CDK20, CDK3, CDK4, CDK5, CDK5R1, CDK6, CDK7, CDK8, CDK9, CDKL5, CDKN1A, CHEK1, CHEK2, CHUK, CLK1, CLK2, CLK3, CSNK1A1, CSNK1A1L, CSNK1D, CSNK1E, CSNK1G1, CSNK1G2, CSNK1G3, CSNK2A1, CSNK2A2, CSNK2B, DAPK1, DAPK2, DAPK3, DCLK1, DMPK, DYRK1A, DYRK1B, DYRK2, DYRK3, DYRK4, EEF2K, EIF2AK2, EPHA2, EPHB2, ERBB2, ERBB3, ERBB4, ERN1, FGFR3, FYN, GRK2, GRK5, GSK3A, GSK3B, HIPK1, HIPK2, IKBKB, IKBKE, ILK, INSR, IRAK1, IRAK3, JAK2, KSR1, KSR2, LATS1, LCK, LIMK1, LIMK2, LMTK2, LMTK3, LRRK2, LYN, MAK, MAP2K1, MAP2K2, MAP2K3, MAP2K4, MAP2K6, MAP2K7, MAP3K1, MAP3K11, MAP3K14, MAP3K2, MAP3K3, MAP3K4, MAP3K5, MAP3K6, MAP3K7, MAP3K8, MAP4K2, MAP4K4, MAP4K5, MAPK1, MAPK10, MAPK11, MAPK12, MAPK13, MAPK14, MAPK15, MAPK3, MAPK4, MAPK6, MAPK7, MAPK8, MAPK9, MAPKAPK2, MAPKAPK3, MAPKAPK5, MARK1, MARK2, MARK3, MARK4, MAST1, MAST2, MASTL, MELK, MET, MKNK1, MKNK2, MOS, MTOR, NEK2, NEK3, NEK4, NEK6, NEK9, NLK, NME1, NRK, NUAK1, NUAK2, PAK1, PAK2, PAK3, PAK4, PAK6, PBK, PDGFRA, PDK1, PDK2, PDK3, PDK4, PDPK1, PGK1, PHKG1, PHKG2, PIK3C3, PIK3CA, PIK3CB, PIM1, PIM2, PIM3, PINK1, PKM, PKN1, PKN3, PLK1, PLK2, PLK3, PLK4, PNCK, PPM1D, PRKAA1, PRKAA2, PRKAB1, PRKAB2, PRKACA, PRKACB, PRKACG, PRKAG1, PRKAG2, PRKAG3, PRKCA, PRKCB, PRKCD, PRKCE, PRKCG, PRKCH, PRKCI, PRKCQ, PRKCZ, PRKD1, PRKD2, PRKD3, PRKDC, PRKG1, PRKG2, PRKX, PTK2, PTK2B, PTK6, RAF1, RET, RIPK1, RIPK2, RIPK3, ROCK1, ROCK2, ROS1, RPS6KA1, RPS6KA2, RPS6KA3, RPS6KA4, RPS6KA5, RPS6KA6, RPS6KB1, RPS6KB2, RSKR, SCYL1, SGK1, SGK2, SGK3, SIK1, SIK2, SLK, SMG1, SRC, SRPK1, SRPK2, STK11, STK16, STK17A, STK17B, STK24, STK25, STK3, STK38, STK38L, STK39, STK4, SYK, TAOK2, TBK1, TESK1, TESK2, TGFBR1, TGFBR2, TLK2, TNIK, TNK2, TRIM28, TRPM7, TTBK1, TTBK2, TTK, UHMK1, ULK1, ULK2, ULK3, VRK1, VRK2, VRK3, WEE1, WNK1, WNK2, WNK4

Column: media-4.xlsx-GIH_KinaseScore-Kinase
Genes (274): ABL1, ABL2, ACVR2B, AKAP13, AKT1, AKT2, AKT3, ALK, ARAF, ATM, ATR, AURKA, AURKB, BCKDK, BCR, BMPR1A, BRAF, BTK, BUB1, CAMK1, CAMK2A, CAMK2B, CAMK2D, CAMK2G, CAMK4, CAMKK1, CAMKK2, CCL2, CCND1, CDC42BPA, CDC7, CDK1, CDK10, CDK11B, CDK12, CDK13, CDK14, CDK15, CDK16, CDK17, CDK18, CDK19, CDK2, CDK20, CDK3, CDK4, CDK5, CDK5R1, CDK6, CDK7, CDK8, CDK9, CDKL5, CDKN1A, CHEK1, CHEK2, CHUK, CLK1, CLK2, CLK3, CSNK1A1, CSNK1D, CSNK1E, CSNK2A1, CSNK2A2, CSNK2B, DAPK1, DAPK2, DAPK3, DCLK1, DMPK, DYRK1A, DYRK1B, DYRK2, DYRK3, DYRK4, EGFR, EPHA2, ERBB2, ERBB3, ERN1, FAM20C, FGFR2, FGFR3, FGR, FYN, GRK2, GRK5, GSK3A, GSK3B, HIPK1, HIPK2, IKBKB, IKBKE, ILK, INSR, IRAK3, JAK2, KSR1, LATS1, LATS2, LIMK1, LIMK2, LMTK2, LMTK3, LYN, MAP2K1, MAP2K2, MAP2K3, MAP2K4, MAP2K6, MAP2K7, MAP3K1, MAP3K10, MAP3K11, MAP3K12, MAP3K14, MAP3K21, MAP3K3, MAP3K4, MAP3K5, MAP3K6, MAP3K7, MAP3K8, MAP4K2, MAP4K5, MAPK1, MAPK10, MAPK11, MAPK12, MAPK13, MAPK14, MAPK15, MAPK3, MAPK4, MAPK6, MAPK7, MAPK8, MAPK9, MAPKAPK2, MAPKAPK3, MAPKAPK5, MARK1, MARK2, MARK3, MARK4, MAST1, MAST2, MELK, MET, MKNK1, MTOR, MYLK, MYLK3, NEK3, NEK4, NEK6, NLK, NRK, NUAK1, NUAK2, PAK1, PAK2, PAK3, PAK4, PAK6, PASK, PBK, PDGFRA, PDK1, PDK2, PDK3, PDK4, PDPK1, PGK1, PHKG2, PIK3C3, PIK3CA, PIK3CB, PIM1, PIM2, PIM3, PINK1, PKM, PKN1, PLK1, PLK2, PLK3, PNCK, PPM1D, PRKAA1, PRKAA2, PRKAB1, PRKAB2, PRKACA, PRKACB, PRKACG, PRKAG1, PRKAG2, PRKAG3, PRKCA, PRKCB, PRKCD, PRKCE, PRKCG, PRKCH, PRKCI, PRKCQ, PRKCZ, PRKD1, PRKDC, PRKG1, PRKG2, PRKX, PTK2, PTK2B, PTK6, PTK7, RAF1, RET, RIPK1, ROCK1, ROCK2, ROS1, RPS6KA1, RPS6KA2, RPS6KA3, RPS6KA4, RPS6KA5, RPS6KA6, RPS6KB1, RPS6KB2, RSKR, SCYL1, SGK1, SGK2, SGK3, SIK1, SLK, SMG1, SRC, SRPK1, SRPK2, STK10, STK11, STK16, STK17A, STK17B, STK24, STK25, STK3, STK38, STK38L, STK39, STK4, TAOK2, TBK1, TESK1, TESK2, TGFBR1, TGFBR2, TLK2, TNIK, TNK2, TRIM28, TTK, TYRO3, UHMK1, ULK1, ULK2, ULK3, VRK1, WEE1, ZAP70

Column: media-4.xlsx-WTC_Hom_KinaseScore-Kinase
Genes (287): ABL1, ABL2, ACVR2B, AKAP13, AKT1, AKT2, AKT3, ALK, ARAF, ATM, ATR, AURKA, AURKB, AVP, BCKDK, BCR, BMPR1A, BRAF, BRSK2, BTK, BUB1, CAMK1, CAMK2A, CAMK2B, CAMK2D, CAMK2G, CAMK4, CAMKK2, CCL2, CCNB1, CCND1, CDC7, CDK1, CDK10, CDK11B, CDK12, CDK13, CDK14, CDK16, CDK17, CDK18, CDK19, CDK2, CDK20, CDK3, CDK4, CDK5, CDK5R1, CDK6, CDK7, CDK8, CDK9, CDKL5, CDKN1A, CHEK1, CHEK2, CHUK, CLK1, CLK2, CLK3, CSNK1A1, CSNK1A1L, CSNK1D, CSNK1E, CSNK1G1, CSNK1G2, CSNK1G3, CSNK2A1, CSNK2A2, CSNK2B, DAPK1, DAPK2, DAPK3, DCLK1, DMPK, DYRK1A, DYRK1B, DYRK2, DYRK3, DYRK4, EEF2K, EIF2AK2, EPHA2, ERBB2, ERBB3, FAM20C, FER, FGFR2, FYN, GRK2, GRK3, GRK5, GSK3A, GSK3B, HIPK1, HIPK2, IKBKB, IKBKE, ILK, INSR, IRAK1, IRAK3, JAK2, KSR1, KSR2, LATS1, LIMK1, LIMK2, LMTK2, LMTK3, LRRK2, LYN, MAP2K1, MAP2K2, MAP2K3, MAP2K4, MAP2K6, MAP3K1, MAP3K11, MAP3K12, MAP3K13, MAP3K14, MAP3K2, MAP3K21, MAP3K3, MAP3K5, MAP3K7, MAP3K8, MAP4K2, MAP4K4, MAP4K5, MAPK1, MAPK10, MAPK11, MAPK12, MAPK13, MAPK14, MAPK15, MAPK3, MAPK4, MAPK6, MAPK7, MAPK8, MAPK9, MAPKAPK2, MAPKAPK3, MAPKAPK5, MARK1, MARK2, MARK3, MARK4, MAST1, MAST2, MELK, MET, MKNK1, MKNK2, MTOR, MYLK, MYLK2, MYLK3, MYO3A, NEK3, NEK6, NEK9, NLK, NUAK1, NUAK2, PAK1, PAK2, PAK3, PAK4, PAK5, PAK6, PBK, PDK1, PDK2, PDK3, PDK4, PDPK1, PGK1, PHKG2, PIK3C3, PIK3CA, PIK3CB, PIM1, PIM2, PIM3, PINK1, PKM, PKN1, PLK1, PLK2, PLK3, PPM1D, PRKAA1, PRKAA2, PRKAB1, PRKAB2, PRKACA, PRKACB, PRKACG, PRKAG1, PRKAG2, PRKAG3, PRKCA, PRKCB, PRKCD, PRKCE, PRKCG, PRKCH, PRKCI, PRKCQ, PRKCZ, PRKD1, PRKD2, PRKD3, PRKDC, PRKG1, PRKG2, PRKX, PTK2, PTK2B, PTK6, PTK7, RAF1, RET, RIPK1, RIPK2, ROCK1, ROCK2, ROS1, RPS6KA1, RPS6KA2, RPS6KA3, RPS6KA4, RPS6KA5, RPS6KA6, RPS6KB1, RPS6KB2, RSKR, SGK1, SGK2, SGK3, SIK1, SIK2, SLK, SRC, SRPK1, SRPK2, STK11, STK16, STK17A, STK17B, STK24, STK25, STK26, STK3, STK38, STK38L, STK39, STK4, SYK, TAOK2, TBK1, TESK1, TESK2, TLK2, TNIK, TNK2, TNNI3K, TRIM28, TRPM7, TTBK1, TTBK2, TTK, UHMK1, ULK1, ULK3, VRK1, VRK2, VRK3, WEE1, WNK1, WNK2, WNK4, YES1

Column: media-5.xlsx-WTC_V337Mhet_AT8_CRISPRi-gene; media-5.xlsx-WTC_WT_AT8_CRISPRi-gene
Genes (2309): AADACL2, AADAT, AAK1, AANAT, AARS1, AARS2, AASS, ABAT, ABCC2, ABCC8, ABCC9, ABCE1, ABCG1, ABL1, ABL2, ABO, ACACA, ACACB, ACAD8, ACADS, ACADSB, ACAN, ACAT1, ACAT2, ACCS, ACE, ACE2, ACHE, ACOT13, ACOX1, ACP1, ACP2, ACP3, ACP4, ACP5, ACP6, ACSL1, ACSL3, ACSL4, ACSS2, ACTA1, ACTR2, ACVR1, ACVR1B, ACVR1C, ACVR2A, ACVR2B, ACVRL1, ACY1, ACY3, ACYP2, ADAM33, ADAMTS5, ADCK1, ADCK2, ADCK5, ADH1B, ADH1C, ADH4, ADH5, ADK, ADORA1, ADORA2A, ADORA2B, ADORA3, ADRA1A, ADRA1B, ADRA1D, ADRA2A, ADRA2B, ADRA2C, ADRB1, ADRB2, ADRB3, ADSS1, AFG3L2, AGTR1, AGTR2, AGXT, AGXT2, AHCY, AK1, AK2, AK3, AK4, AK5, AK7, AK8, AKAP1, AKAP10, AKAP11, AKAP12, AKAP13, AKAP14, AKAP3, AKAP4, AKAP5, AKAP6, AKAP7, AKAP8, AKAP8L, AKAP9, AKR1A1, AKR1B1, AKR1B10, AKT1, AKT2, AKT3, ALAS1, ALAS2, ALDH18A1, ALDH1A2, ALDH1B1, ALDH1L1, ALDH3A1, ALDH3A2, ALDH3B1, ALDH4A1, ALDH5A1, ALDH9A1, ALK, ALLC, ALOX5, ALPG, ALPI, ALPK1, ALPK2, ALPK3, ALPL, AMHR2, AMN, AMT, AMY2A, AMY2B, ANKK1, ANXA2, ANXA3, ANXA5, APCS, APOE, APOH, APRT, ARAF, ARF1, ARF4, ARF6, ARHGAP26, ARL1, ARL3, ARL5B, ARPC1B, ARPC2, ARPC3, ARPC4, ARPC5, ARSA, ART1, ASGR2, ASPA, ASRGL1, ASS1, ATM, ATOX1, ATP1A1, ATP2A1, ATP2C1, ATP4A, ATP5F1A, ATP5F1B, ATP5F1C, ATP6V1A, ATP6V1B2, ATP6V1C1, ATP8A1, ATR, AURKA, AURKAIP1, AURKB, AURKC, AVPR1A, AVPR1B, AVPR2, AXL, AZGP1, B2M, B4GALT1, B4GALT2, B4GALT3, B4GALT4, BACE1, BAG1, BAIAP2L1, BBOX1, BCAT2, BCKDK, BCR, BDH1, BDKRB2, BEGAIN, BGLAP, BHMT, BHMT2, BLK, BLVRA, BLVRB, BMP2K, BMPR1A, BMPR1B, BMPR2, BMX, BPHL, BPI, BRAF, BRD2, BRD3, BRD4, BRDT, BRSK1, BRSK2, BST1, BTK, BUB1, BUB1B, C17orf75, C1QA, C1QB, C1QC, C1R, C1S, C3, C4A, C4B, C5, C8G, CA1, CA10, CA11, CA12, CA13, CA14, CA2, CA3, CA4, CA5A, CA5B, CA6, CA7, CA8, CA9, CACNA1A, CACNA1B, CACNA1C, CACNA1D, CACNA1I, CACNA1S, CACNA2D1, CACNA2D2, CACNB1, CACNB2, CACNB3, CACNB4, CACNG1, CALM1, CALM2, CALM3, CALR, CALY, CAMK1, CAMK1D, CAMK1G, CAMK2A, CAMK2B, CAMK2D, CAMK2G, CAMK2N1, CAMK4, CAMKK1, CAMKK2, CAMKV, CAMLG, CAMP, CANT1, CANX, CAPN1, CAPNS1, CARTPT, CASK, CASP7, CASR, CAST, CAT, CAVIN3, CAVIN4, CBR1, CBS, CCKAR, CCL8, CCR5, CCT3, CD1A, CD1D, CD209, CD247, CD33, CD3D, CD3E, CD3G, CD4, CD46, CD52, CD55, CD80, CD86, CDA, CDC14A, CDC14B, CDC25A, CDC25B, CDC25C, CDC42BPA, CDC42BPB, CDC42BPG, CDC42SE2, CDC7, CDH5, CDK1, CDK10, CDK11A, CDK11B, CDK12, CDK13, CDK14, CDK15, CDK16, CDK17, CDK18, CDK19, CDK2, CDK20, CDK3, CDK4, CDK5, CDK5R1, CDK5R2, CDK6, CDK7, CDK8, CDK9, CDKL1, CDKL2, CDKL3, CDKL4, CDKL5, CDKN1A, CDKN1B, CDKN1C, CDKN2A, CDKN2B, CDKN2C, CDKN2D, CDKN3, CDO1, CEACAM1, CEACAM5, CEL, CELA1, CELA2A, CERK, CERKL, CES1, CFB, CFD, CFL1, CFTR, CGA, CHD1, CHEK1, CHEK2, CHIA, CHIT1, CHKA, CHKB, CHM, CHRM1, CHRM2, CHRM4, CHRM5, CHRNA1, CHRNA10, CHRNA2, CHRNA3, CHRNA4, CHRNA5, CHRNA6, CHRNA7, CHRNA9, CHRNB1, CHRNB2, CHRNB3, CHRNB4, CHRND, CHRNE, CHRNG, CHUK, CIB2, CIB3, CILK1, CINP, CIT, CKB, CKM, CKMT1A, CKMT1B, CKMT2, CKS2, CLC, CLCN2, CLCNKA, CLEC3B, CLK1, CLK2, CLK3, CLK4, CLPB, CLPP, CLPS, CLPX, CMA1, CMAS, CMPK1, CNKSR1, CNKSR3, CNR1, CNR2, COL2A1, COMP, COMTD1, COQ8A, COQ8B, COX5A, COX5B, COX6A2, COX7A1, COX7B, COX7C, COX8A, COXFA4L2, CP, CPA1, CPB1, CPD, CPE, CPO, CPS1, CPT2, CRAT, CRB2, CRH, CROT, CRP, CRPPA, CRYBB1, CRYZ, CS, CSAD, CSF1R, CSF2RA, CSF2RB, CSK, CSNK1A1, CSNK1A1L, CSNK1D, CSNK1E, CSNK1G1, CSNK1G2, CSNK1G3, CSNK2A1, CSNK2A2, CSNK2B, CTDNEP1, CTDP1, CTDSP1, CTDSP2, CTDSPL, CTH, CTLA4, CTNS, CTRB1, CTSF, CTSG, CTSH, CTSK, CTSL, CTSS, CTSV, CUBN, CUTA, CXCL10, CXCR1, CYB5A, CYB5B, CYB5R1, CYC1, CYGB, CYP2C18, CYP2C8, CYP2C9, CYP2D6, CYP3A5, CYP4A11, CYSLTR1, CYSLTR2, CYTH2, CYTH3, DAO, DAPK1, DAPK2, DAPK3, DAPP1, DARS1, DARS2, DBF4, DBH, DBI, DCD, DCK, DCLK1, DCLK2, DCLK3, DCPS, DCTD, DCXR, DDAH1, DDAH2, DDC, DDR1, DDR2, DDX39B, DECR1, DGKA, DGKB, DGKD, DGKE, DGKG, DGKH, DGKI, DGKK, DGKQ, DGKZ, DGUOK, DHCR7, DHFR2, DHODH, DHPS, DHRS11, DHRS4, DHRS4L2, DLAT, DLD, DLG4, DMPK, DNASE1, DNPEP, DNTT, DOK1, DOLPP1, DPEP1, DPH5, DPP4, DPP6, DRD1, DRD2, DRD3, DRD4, DRD5, DSTN, DSTYK, DTYMK, DUSP10, DUSP11, DUSP12, DUSP14, DUSP15, DUSP16, DUSP18, DUSP19, DUSP2, DUSP21, DUSP22, DUSP23, DUSP3, DUSP6, DUSP7, DUSP8, DUT, DYRK1A, DYRK1B, DYRK2, DYRK3, DYRK4, EARS2, ECE1, EDA, EEA1, EEF2, EEF2K, EFNB2, EGFR, EGLN1, EGLN2, EGLN3, EHHADH, EIF2AK1, EIF2AK2, EIF2AK3, EIF2AK4, ELANE, ELOVL4, ELP1, ELSPBP1, EN2, ENO3, ENOPH1, ENPEP, ENPP1, ENPP2, ENPP3, EPHA1, EPHA10, EPHA2, EPHA3, EPHA4, EPHA5, EPHA6, EPHA7, EPHA8, EPHB1, EPHB2, EPHB3, EPHB4, EPHB6, EPHX2, EPM2A, EPN1, EPOR, EPRS1, EPS8L1, EPX, ERBB2, ERBB3, ERBB4, ERN1, ERN2, ERO1B, ESD, ESRRG, ETFDH, ETNK1, ETNK2, EXTL2, F10, F11, F13A1, F2, F2R, F3, F5, F7, F9, FAAH, FABP6, FADS1, FADS2, FAH, FARS2, FARSA, FARSB, FASTK, FBP1, FBP2, FCER1A, FCER1G, FCGR3A, FCGR3B, FCRL2, FCSK, FDX1, FDXR, FECH, FER, FES, FFAR1, FGA, FGB, FGF4, FGFR1, FGFR2, FGFR3, FGFR4, FGG, FGGY, FGR, FLT1, FLT3, FLT3LG, FLT4, FN3K, FN3KRP, FNTA, FNTB, FOLH1, FOLR2, FOLR3, FPGS, FPR1, FRK, FSHR, FST, FTCD, FTH1, FTL, FXYD2, FYN, G6PC1, G6PC2, G6PC3, GAA, GABBR1, GABBR2, GABRA1, GABRA2, GABRA3, GABRA4, GABRA5, GABRA6, GABRB1, GABRB2, GABRB3, GABRD, GABRE, GABRG1, GABRG2, GABRG3, GABRP, GABRQ, GABRR1, GABRR2, GABRR3, GAD1, GAD2, GADL1, GAK, GALE, GALK1, GALK2, GALM, GALNT1, GAPDH, GAPDHS, GART, GATM, GBA1, GCA, GCAT, GCDH, GCGR, GCH1, GCK, GCSH, GDI1, GET3, GFER, GFUS, GGCX, GGPS1, GHRHR, GIT1, GIT2, GK, GK2, GK5, GKAP1, GLA, GLDC, GLIPR2, GLP1R, GLP2R, GLRA1, GLRA2, GLRA3, GLRB, GLRX, GLRX2, GLS, GLS2, GLT6D1, GLTP, GLUD1, GLUD2, GLUL, GLYAT, GLYATL1, GLYATL2, GM2A, GMDS, GMPR, GNAT1, GNB1, GNE, GNG2, GNGT1, GNLY, GNMT, GNPDA1, GNRHR, GOT1, GOT2, GP1BA, GP9, GPD1, GPR18, GPRC5A, GPT2, GPX1, GPX2, GPX3, GPX5, GPX6, GPX7, GPX8, GRIA1, GRIA2, GRIA3, GRID1, GRID2, GRIK2, GRIK3, GRIK4, GRIK5, GRIN1, GRIN2C, GRIN2D, GRIN3A, GRIN3B, GRK1, GRK2, GRK3, GRK4, GRK5, GRK6, GRK7, GRM2, GRM4, GRM7, GRM8, GSK3A, GSK3B, GSR, GSS, GSTA2, GSTA3, GSTA4, GSTA5, GSTK1, GSTM4, GSTO1, GSTO2, GSTT2, GUCA1A, GUCY2C, GUCY2D, GUCY2F, GUK1, GUSB, GYG1, GZMB, H6PD, HACD1, HACD2, HADH, HADHA, HAGH, HAL, HAO1, HAO2, HARS1, HASPIN, HBA1, HBB, HBG1, HCK, HCN2, HCRT, HDC, HEXB, HGS, HIBADH, HIBCH, HIF1AN, HINT1, HIPK1, HIPK2, HIPK3, HIPK4, HK1, HK2, HK3, HLA-A, HLA-B, HLA-DQA2, HLA-DQB1, HLA-DRB1, HLCS, HMGCL, HMGCR, HMGCS1, HMOX2, HNF4G, HNMT, HPD, HPGDS, HPN, HPRT1, HPX, HRH1, HRH2, HRH3, HRH4, HS3ST1, HS3ST3A1, HSD11B2, HSD17B10, HSD17B11, HSD17B6, HSD17B7, HSD17B8, HSPG2, HTR1A, HTR1B, HTR1D, HTR1E, HTR1F, HTR2A, HTR2B, HTR2C, HTR3A, HTR4, HTR6, HTR7, HUNK, IARS1, IARS2, IBTK, IDE, IDH3A, IDH3B, IDH3G, IFNAR2, IFNGR1, IFNGR2, IGF1R, IGFBP7, IGSF10, IKBKB, IKBKE, IKBKG, IL11RA, IL2RB, IL2RG, IL3RA, IL4I1, IL5, IL6R, ILK, ILKAP, IMPA1, INPP1, INPP4B, INPP5A, INPP5B, INPP5D, INPP5E, INPP5F, INPP5J, INPP5K, INPPL1, INS, INSR, INSRR, IP6K1, IP6K2, IP6K3, IRAK1, IRAK1BP1, IRAK2, IRAK3, IRAK4, IRGC, ISG20, ISYNA1, ITGA2B, ITGA4, ITGAL, ITK, ITPA, ITPK1, ITPKA, ITPKB, ITPKC, IYD, JAK1, JAK2, JAK3, JAKMIP1, KALRN, KARS1, KAT2A, KAT5, KCNA1, KCNA4, KCNC4, KCND2, KCND3, KCNE1, KCNH2, KCNH6, KCNH7, KCNJ1, KCNJ11, KCNJ12, KCNJ3, KCNJ5, KCNJ6, KCNJ8, KCNK1, KCNK2, KCNK3, KCNK6, KCNK9, KCNMA1, KCNMB1, KCNMB2, KCNMB3, KCNMB4, KCNN1, KCNN2, KCNN3, KCNN4, KCNQ1, KCNQ2, KCNQ3, KDM5D, KDR, KHK, KIDINS220, KIF1A, KIF3B, KIF5B, KIT, KLK1, KLK6, KRT12, KRT7, KRT8, KRTAP5-3, KSR1, KSR2, KYAT1, KYAT3, KYNU, L3MBTL1, LALBA, LAMTOR3, LAP3, LARS1, LARS2, LAT, LATS1, LATS2, LCK, LCMT1, LCMT2, LCN2, LCN9, LCT, LCTL, LDHAL6A, LDHAL6B, LDHC, LGALS2, LGALS7, LGALS9, LGSN, LHCGR, LHPP, LIAS, LIMK1, LIMK2, LIPA, LIPF, LIPJ, LIPT1, LMAN1, LMTK1, LMTK2, LMTK3, LPA, LPL, LRAT, LRP1, LRRK1, LRRK2, LSM6, LSS, LTA, LTA4H, LTC4S, LTF, LTK, LY96, LYN, LYZ, M6PR, MADD, MAGI2, MAGI3, MAK, MAN1A1, MAN1B1, MAN2A1, MAOB, MAP1A, MAP2K1, MAP2K2, MAP2K3, MAP2K4, MAP2K5, MAP2K6, MAP2K7, MAP3K1, MAP3K10, MAP3K11, MAP3K12, MAP3K13, MAP3K14, MAP3K15, MAP3K19, MAP3K2, MAP3K20, MAP3K3, MAP3K4, MAP3K5, MAP3K6, MAP3K7, MAP3K8, MAP3K9, MAP4K1, MAP4K2, MAP4K3, MAP4K4, MAP4K5, MAPK1, MAPK10, MAPK11, MAPK12, MAPK13, MAPK14, MAPK15, MAPK3, MAPK4, MAPK6, MAPK7, MAPK8, MAPK8IP1, MAPK8IP2, MAPK8IP3, MAPK9, MAPKAP1, MAPKAPK2, MAPKAPK3, MAPKAPK5, MAPKBP1, MARCKS, MARK1, MARK2, MARK3, MARK4, MASP2, MAST1, MAST2, MAST3, MAST4, MASTL, MAT1A, MAT2A, MATK, MB, MBL2, MC2R, MCCC1, MCCC2, MCFD2, ME2, ME3, MED1, MELK, MERTK, MET, METAP1, METAP2, MGAM, MGAT1, MGST1, MGST2, MGST3, MINK1, MINPP1, MKNK1, MKNK2, MLKL, MMAA, MMAB, MMACHC, MME, MMP1, MMP10, MMP11, MMP12, MMP13, MMP16, MMP17, MMP19, MMP20, MMP21, MMP24, MMP25, MMP26, MMP27, MMP28, MMP3, MMP7, MMP8, MMUT, MOCOS, MOK, MOS, MPRIP, MR1, MS4A1, MS4A2, MSRA, MST1R, MTAP, MTFMT, MTHFD2, MTM1, MTMR1, MTMR10, MTMR11, MTMR12, MTMR14, MTMR2, MTMR3, MTMR4, MTMR6, MTMR7, MTMR8, MTMR9, MTNR1A, MTNR1B, MTOR, MTR, MTRR, MTTP, MUC2, MUSK, MVK, MYH14, MYH7, MYL12A, MYL6B, MYLK, MYLK2, MYLK3, MYLK4, MYO1D, MYO3A, MYO3B, NADK, NADSYN1, NAGA, NAGK, NAGLU, NAGPA, NAGS, NAPB, NARS1, NARS2, NCAN, NCOA5, NDST1, NDUFA1, NDUFA10, NDUFA11, NDUFA12, NDUFA2, NDUFA5, NDUFA6, NDUFA7, NDUFA8, NDUFA9, NDUFAB1, NDUFB1, NDUFB10, NDUFB3, NDUFB4, NDUFB5, NDUFB6, NDUFB7, NDUFB9, NDUFC1, NDUFC2, NDUFS1, NDUFS2, NDUFS3, NDUFS4, NDUFS5, NDUFS6, NDUFS8, NDUFV1, NDUFV2, NDUFV3, NEDD8-MDP1, NEK1, NEK10, NEK11, NEK2, NEK3, NEK4, NEK5, NEK6, NEK7, NEK8, NEK9, NEU1, NEU2, NFS1, NGB, NGF, NID1, NIM1K, NISCH, NLK, NME1, NME2, NME3, NME4, NME5, NME6, NME7, NMNAT1, NMNAT3, NMRAL1, NMT1, NMT2, NNMT, NNT, NOXO1, NPC1L1, NPPB, NPR1, NPR2, NPR3, NPSR1, NPY2R, NQO1, NQO2, NR1H2, NR1H3, NR1H4, NR1I2, NR1I3, NR3C2, NRBP1, NRBP2, NRGN, NRIP1, NRK, NSDHL, NSF, NT5C, NT5C2, NT5M, NTRK1, NTRK2, NTRK3, NTSR2, NUAK1, NUAK2, NUCKS1, NUDT9, OAS1, OAT, OAZ2, OAZ3, OBSCN, ODC1, OGDH, OGFOD1, OGFOD2, OPLAH, OPRD1, OPRK1, OPRL1, OPRM1, OTC, OXCT1, OXCT2, OXSR1, OXT, OXTR, P2RY12, P2RY2, P3H1, P3H2, P3H3, P4HA1, P4HA2, P4HB, P4HTM, PACSIN1, PACSIN2, PACSIN3, PADI1, PADI2, PADI3, PADI4, PADI6, PAEP, PAH, PAICS, PAK1, PAK2, PAK3, PAK4, PAK5, PAK6, PAM, PANK1, PANK2, PANK3, PANK4, PANX1, PAPOLA, PAPSS1, PARK7, PARP15, PARS2, PASK, PBK, PCBD1, PCCB, PCK1, PCMT1, PCSK1, PCSK2, PCTP, PCYT1A, PCYT1B, PDC, PDE10A, PDE11A, PDE1B, PDE3A, PDE3B, PDE4B, PDE4C, PDE6G, PDE6H, PDE7A, PDE7B, PDE8A, PDE8B, PDE9A, PDF, PDGFRA, PDGFRB, PDHA1, PDHA2, PDHB, PDIK1L, PDK1, PDK2, PDK3, PDK4, PDLIM5, PDP1, PDP2, PDPK1, PDPR, PDXDC1, PDXK, PDXP, PEAK1, PECR, PFAS, PFKFB1, PFKFB2, PFKFB3, PFKFB4, PFKL, PFKM, PFKP, PFN1, PFN2, PGA3, PGAM2, PGD, PGGT1B, PGK1, PGK2, PGLYRP3, PHGDH, PHKA1, PHKA2, PHKB, PHKG1, PHKG2, PHOSPHO1, PHOSPHO2, PHPT1, PHYH, PI4K2A, PI4K2B, PI4KA, PI4KB, PICK1, PIGA, PIK3AP1, PIK3C2A, PIK3C2B, PIK3C2G, PIK3C3, PIK3CA, PIK3CB, PIK3CD, PIK3CG, PIK3R1, PIK3R2, PIK3R3, PIK3R4, PIK3R5, PIKFYVE, PIM1, PIM2, PIM3, PINK1, PIP, PIP4K2A, PIP4K2B, PIP4K2C, PIP5K1A, PIP5K1B, PIP5K1C, PIP5KL1, PIPOX, PISD, PITPNA, PKDCC, PKIA, PKIB, PKIG, PKLR, PKM, PKMYT1, PKN1, PKN2, PKN3, PLA2G1B, PLA2G2D, PLA2G2E, PLA2G7, PLAU, PLAUR, PLCL1, PLEKHA1, PLEKHA4, PLIN3, PLK1, PLK2, PLK3, PLK4, PLOD1, PLOD2, PLOD3, PLPBP, PLPP1, PLPP2, PLPP3, PLPPR2, PMP2, PMVK, PNCK, PNKP, PNLIP, PNLIPRP2, PNMT, PNP, PNPO, POMC, PON1, POR, PPA1, PPARD, PPAT, PPBP, PPCDC, PPEF1, PPEF2, PPFIA1, PPFIA2, PPFIA3, PPFIA4, PPIA, PPIB, PPIC, PPIF, PPIG, PPIH, PPM1A, PPM1B, PPM1D, PPM1E, PPM1F, PPM1G, PPM1L, PPM1M, PPME1, PPP1CA, PPP1CB, PPP1CC, PPP1R10, PPP1R11, PPP1R12A, PPP1R12B, PPP1R12C, PPP1R13B, PPP1R14A, PPP1R14C, PPP1R14D, PPP1R15B, PPP1R16B, PPP1R1A, PPP1R1B, PPP1R1C, PPP1R2, PPP1R21, PPP1R26, PPP1R37, PPP1R3A, PPP1R3B, PPP1R3C, PPP1R3D, PPP1R3E, PPP1R3F, PPP1R3G, PPP1R42, PPP1R7, PPP1R8, PPP1R9A, PPP1R9B, PPP2CA, PPP2CB, PPP2R1A, PPP2R1B, PPP2R2A, PPP2R2B, PPP2R2C, PPP2R2D, PPP2R3A, PPP2R3B, PPP2R5A, PPP2R5B, PPP2R5C, PPP2R5E, PPP3CA, PPP3CB, PPP3CC, PPP3R1, PPP4C, PPP4R1, PPP5C, PPP6C, PPT1, PPTC7, PRAG1, PRDX2, PRDX5, PRDX6, PREP, PRG2, PRKAA1, PRKAA2, PRKAB1, PRKAB2, PRKACA, PRKACB, PRKACG, PRKAG1, PRKAG2, PRKAG3, PRKAR1A, PRKAR1B, PRKAR2A, PRKAR2B, PRKCA, PRKCB, PRKCD, PRKCE, PRKCG, PRKCH, PRKCI, PRKCQ, PRKCZ, PRKD1, PRKD2, PRKD3, PRKDC, PRKG1, PRKG2, PRKRA, PRKX, PRLR, PRNP, PROC, PRODH, PROS1, PROZ, PRP4K, PRPS1L1, PRSS1, PRSS2, PRSS3, PRSS8, PRX, PSAP, PSAT1, PSKH1, PSKH2, PSPH, PSTPIP1, PSTPIP2, PTDSS1, PTDSS2, PTEN, PTGDR, PTGER1, PTGER2, PTGER3, PTGER4, PTGFR, PTGIR, PTGIS, PTGR1, PTGR2, PTGS1, PTH, PTH1R, PTK2, PTK2B, PTK6, PTK7, PTP4A1, PTP4A2, PTP4A3, PTPA, PTPDC1, PTPMT1, PTPN1, PTPN11, PTPN12, PTPN13, PTPN14, PTPN18, PTPN2, PTPN20, PTPN21, PTPN22, PTPN23, PTPN3, PTPN4, PTPN5, PTPN6, PTPN7, PTPN9, PTPRA, PTPRB, PTPRC, PTPRD, PTPRE, PTPRF, PTPRG, PTPRH, PTPRJ, PTPRK, PTPRM, PTPRN, PTPRN2, PTPRO, PTPRR, PTPRS, PTPRZ1, PTS, PUDP, PURA, PVALB, PVR, PXK, PYCR1, PYCR2, PYCR3, PYGL, PYGM, QDPR, QPCT, QPRT, RAB5A, RAB7A, RAB8B, RAB9A, RABGGTA, RABGGTB, RAF1, RALA, RAMP1, RAMP2, RAMP3, RARG, RARRES1, RBKS, RBP1, RBP3, RCVRN, RDH12, RDH13, RDH14, RDH5, RDH8, RDX, REG1A, REN, RENBP, RET, RETSAT, RFK, RIDA, RIOK1, RIOK2, RIOK3, RIPK1, RIPK2, RIPK3, RIPK4, RLBP1, RNASE2, RNASE3, RNASE4, RNASEL, RNGTT, ROCK1, ROCK2, ROR1, ROR2, RORA, ROS1, RPIA, RPS6KA1, RPS6KA2, RPS6KA3, RPS6KA4, RPS6KA5, RPS6KA6, RPS6KB1, RPS6KB2, RPS6KC1, RPS6KL1, RSKR, RSL24D1, RTCA, RXRA, RXRB, RXRG, RYK, RYR1, S100A1, S100A11, S100A12, S100A13, S100A2, S100A4, S100A7, S100B, S100G, S100P, SAA1, SACM1L, SAR1B, SAXO4, SBF1, SBF2, SBK1, SBK2, SCARB1, SCGB1A1, SCLY, SCMH1, SCN10A, SCN11A, SCN1A, SCN1B, SCN2A, SCN2B, SCN3A, SCN4A, SCN4B, SCN5A, SCN9A, SCNN1A, SCNN1B, SCNN1D, SCNN1G, SCPEP1, SCTR, SCYL1, SCYL2, SCYL3, SDF2, SDHA, SDS, SDSL, SEC14L2, SEC14L3, SEC14L4, SELE, SELP, SEPSECS, SERPINA1, SERPINA5, SERPINB2, SERPINB3, SERPINB6, SERPINC1, SERPIND1, SFTPA1, SFTPD, SGK1, SGK2, SGK3, SGPL1, SGPP1, SH3KBP1, SHARPIN, SHMT1, SHMT2, SHPK, SI, SIGLEC1, SIGLEC7, SIGMAR1, SIK1, SIK2, SIK3, SIRPA, SIRPD, SIRT3, SKP1, SKP2, SLC12A1, SLC12A2, SLC12A3, SLC12A4, SLC12A5, SLC12A6, SLC12A7, SLC13A1, SLC13A2, SLC13A3, SLC16A1, SLC16A2, SLC16A3, SLC16A4, SLC16A5, SLC16A6, SLC16A7, SLC16A8, SLC18A1, SLC18A2, SLC19A2, SLC19A3, SLC1A1, SLC1A2, SLC1A3, SLC1A4, SLC1A5, SLC1A6, SLC1A7, SLC22A11, SLC22A4, SLC22A5, SLC22A6, SLC22A8, SLC23A1, SLC25A10, SLC25A12, SLC25A13, SLC25A15, SLC25A18, SLC25A2, SLC25A20, SLC25A22, SLC25A29, SLC25A4, SLC25A5, SLC25A6, SLC29A1, SLC2A2, SLC32A1, SLC36A1, SLC38A3, SLC3A1, SLC5A6, SLC6A1, SLC6A14, SLC6A2, SLC6A3, SLC6A4, SLC6A5, SLC6A7, SLC6A8, SLC6A9, SLC7A1, SLC7A11, SLC7A2, SLC7A3, SLC7A4, SLC7A8, SLC7A9, SLC8A1, SLC9A1, SLCO2B1, SLK, SMG1, SMOX, SMPD1, SMPD4, SMS, SNAP23, SNAP25, SNRK, SNRPA, SNU13, SNX3, SOAT1, SOAT2, SOD1, SORCS3, SORD, SPEG, SPHK1, SPHK2, SPHKAP, SPINK6, SPIRE2, SPR, SPRYD3, SPTBN1, SPTLC1, SPTLC2, SPTLC3, SQLE, SRC, SRMS, SRPK1, SRPK2, SRPK3, SRR, SSB, SSH2, SSH3, SST, SSTR1, SSTR2, SSTR5, ST14, STK10, STK11, STK11IP, STK16, STK17A, STK17B, STK24, STK25, STK26, STK3, STK31, STK32A, STK32B, STK32C, STK33, STK35, STK36, STK38, STK38L, STK39, STK4, STK40, STKLD1, STMN4, STRADA, STRADB, STYK1, STYXL1, SUCLA2, SUCLG1, SUCLG2, SUCNR1, SULT1A1, SULT1B1, SULT2A1, SUOX, SV2A, SYK, SYN1, SYNC, SYT2, SYTL4, TAAR1, TAB1, TAB2, TACR1, TAF1, TAF1L, TAOK1, TAOK2, TAOK3, TAP1, TARS1, TARS2, TAS1R2, TAT, TBCK, TBK1, TBXA2R, TBXAS1, TCN1, TEC, TEK, TESK1, TESK2, TEX14, TF, TFF2, TFPI, TGFBR1, TGFBR2, TGM2, TH, THAP12, THNSL1, THRA, TIE1, TK1, TK2, TLK1, TLK2, TLL2, TLR2, TLR7, TLR8, TMLHE, TMPRSS15, TNFSF11, TNFSF13B, TNIK, TNK1, TNK2, TNNC1, TNNC2, TNNI3, TNNI3K, TNS2, TOP1MT, TP53RK, TPD52L3, TPH1, TPI1, TPK1, TPMT, TPSAB1, TPSB2, TPTE, TPTE2, TRAF3IP3, TRAPPC1, TRAPPC2, TRAPPC3, TRAPPC4, TRAPPC5, TRAPPC6A, TRAPPC6B, TRDMT1, TREM1, TRIB1, TRIB2, TRIB3, TRIM24, TRIM28, TRIM33, TRIO, TRPA1, TRPM6, TRPM7, TRPM8, TRPV1, TRPV3, TRRAP, TSKS, TSPO, TSSK1B, TSSK2, TSSK3, TSSK4, TSSK6, TST, TTBK1, TTBK2, TTK, TTN, TUB, TUBA1B, TUBA3C, TUBA4A, TUBA8, TUBB, TUBB1, TUBB2B, TUBB3, TUFM, TWF1, TWF2, TXK, TXNDC12, TXNRD1, TYK2, TYR, TYRO3, TYROBP, UAP1, UBA1, UBC, UCK1, UCK2, UCKL1, UGCG, UGDH, UGP2, UGT1A9, UGT3A1, UHMK1, ULK1, ULK2, ULK3, ULK4, UPP1, UQCR10, UQCRB, UQCRC1, UQCRQ, UROD, VAMP1, VAMP2, VARS1, VDAC1, VDAC2, VDAC3, VKORC1, VKORC1L1, VRK1, VRK2, VRK3, VTN, VWF, WARS1, WARS2, WDSUB1, WEE1, WHR1, WNK1, WNK2, WNK3, WNK4, XYLB, YARS1, YARS2, YES1, ZAP70, ZC3HC1, ZFY, ZMYND8
